Source: Rummagene, which extracts columns of genes from supplementary tables. Genes are given as human symbols even where the study used another organism, and not in the table's order.

Genes (388): ACAD9 ACADSB ACKR3 ACOX2 ACTB ADAM23 ADAM9 ADGRL2 ADK AFAP1L2 AFF3 AGO2 AHRR AKAP19 ALG9 ALOX5 ANKRD13C ANXA2R AOC2 AOC3 AQP3 ARHGDIB ARHGEF6 ARID3B ASAP2 ATF3 ATRNL1 BCL11A BEND6 BEX4 BICD1 BNC2 BSPRY C11orf58 C1orf116 C1orf21 C3 C5AR1 CA8 CA9 CAV2 CAVIN2 CBFA2T3 CBLN1 CBS CCDC80 CCDC92 CCNE1 CCSER2 CD24 CDC25A CDK19 CDKN2C CEP126 CGNL1 CHST9 CITED2 CLIC3 CMTR2 CNIH3 COL11A1 COL12A1 COL13A1 COL1A1 COL5A1 CORO2A CPA4 CRACDL CREBL2 CROT CSRP3 CT45A5 CTH CTHRC1 CTSD CXCL14 CXCL8 CYBRD1 CYP1A1 CYP2U1 CYS1 DAB2 DAPK3 DAZAP2 DCHS1 DCLK1 DCP1A DCP2 DCUN1D4 DDIT4 DIAPH2 DKK3 DLC1 DLG5 DMRT1 DNAJB13 DNM3 DOK3 DPYD DSC2 DSEL DUSP1 DUSP3 DUSP5 DUSP6 EDIL3 EFNA5 EHMT2 EIF5A2 EMILIN2 EML4 EPCAM ERBB3 ERGIC2 ESRP1 ETV4 EXPH5 F2RL1 FA2H FAM133A FAM171B FGD6 FGF1 FGFR2 FLRT3 FNDC1 FNIP2 FOXA2 FYB1 FYN G3BP2 GALNT1 GALNT12 GALNT16 GAS2L3 GASK1B GCH1 GDF15 GJA1 GLIPR2 GNAQ GPD2 GPR137C GPR3 GPX8 GSG1 GUCY1B1 GXYLT1 H2BC12 HEATR5A HMOX1 HSPA14 HTRA1 ID4 IDH2 IFIH1 IFRD1 IFT25 IGDCC4 IGFBP3 IGFBP7 IKBIP IL13RA1 IL13RA2 IL17RB IL1A IL1B IL1R2 IL37 IL6 IL6R INAVA INHBA IQGAP2 ITGA2 JMY KCNJ16 KCNMB4 KCTD12 KIT KRT75 L1CAM LACC1 LDLR LDLRAD4 LIMA1 LTF LY75 MAB21L3 MAFF MAGEA1 MAGEA12 MAGEA3 MAGEA6 MAGEC2 MAL MAML2 MAP2 MAP2K3 MAP3K2 MAP3K7CL MAP7 MARVELD3 MATN2 MCAM MCC MGARP MIER3 MKNK2 MMP1 MMP12 MMP3 MPPED2 MRAP2 MTDH MTUS1 MZT1 NEBL NECTIN2 NES NEU1 NFIB NPNT NPTXR NRP1 NSG1 NT5DC1 NT5DC4 NUCKS1 NUDT11 OLFML1 OLFML2A OTUD4 PAGE1 PAK6 PAPLN PCDHB14 PCLO PDE6D PDE7B PDGFRL PDK4 PELO PF4V1 PIK3R1 PLOD2 PLPP5 PPP1R15A PPP2R1B PPP3CA PPP6C PRKACB PRKCI PROM2 PROS1 PRSS23 PRTG PSG1 PSG2 PSG3 PSG4 PSG5 PSG6 PTP4A1 PTPN11 PTPRD PTPRM PTPRR RAB21 RAB22A RAI2 RAP2A RBMS3 RCAN2 RETREG1 REXO2 RFLNB RGS2 RHBDL3 RHEBL1 RIPOR2 RLIG1 RNASE4 RNF5 RNFT1 ROBO1 RPIA RPRD1A RPS6KA2 RTN1 RUNDC3B RXRB S100A14 SAMD5 SAMD9 SAMD9L SAP30 SC5D SDC2 SEC22C SGPP2 SHOX2 SIK1 SLC12A8 SLC1A1 SLC26A7 SLC29A1 SLC2A1 SLC2A10 SLC35A3 SLC4A4 SLC4A8 SLC7A2 SMAD9 SMPX SNAI2 SNAP91 SNRPN SOBP SOX9 SPARC SPINT1 SPRY4 SRD5A3 SSBP2 SSX1 ST7L STAU2 STC1 STYX SUN3 SUSD4 SYNE1 SYTL2 SYTL5 TAFA5 TAGLN TFPI THBS1 TINCR TLL2 TMC4 TMCC3 TMED2 TMEFF1 TMEM170B TMEM47 TMEM68 TMSB15A TMT1A TNFRSF11B TRAPPC13 TRIB3 TRIM55 TRPC1 TRPS1 TSPAN2 TUBB2B TXNIP UBE2V2 UBE2W UCP2 UPP1 USP14 USP2 VAV3 VCX2 VEGFA WDR72 WNK4 WNT2B WNT5A WSB2 WWC3 XRCC4 YRDC ZCCHC10 ZFHX3 ZFHX4 ZFP36L2 ZMYND11 ZNF165 ZNF385B ZNF44 ZNF711 ZNF91 ZNRF1 ZP1
Column: 12943_2014_1392_MOESM2_ESM.xlsx-G9a_regulated_gene-Gene_Symbol
Caption: integrity by Agilent testing. cDNA was generated and hybridized to Human Genome U133 Plus **2**  Additional file 2: Table S7: G9a regulated gene list discovered by microarray analysis in SKOV-3 cells. (XLSX 140 KB)

Paper: PMC4260797
